Source: Rummagene, which extracts columns of genes from supplementary tables. Genes are given as human symbols even where the study used another organism, and not in the table's order.

Genes (27): ACACA, ACTA2, ACTB, ATP5F1B, CAD, CALD1, CORO1C, DES, DHX15, EEF1A1, FLNA, HSPA8, MPRIP, MYH10, MYO1C, MYO1E, MYO5A, PLEC, PURB, RBM17, RBM25, SF3B1, SF3B3, SNRNP200, TPM1, TUBA1B, VIM
Column: ijms-24-09859.pdf-0-Names

Paper: PMC10297857
